Paper: PMC6760809
Gene lists read by software from the paper's tables and supplementary files (Rummagene). Names were converted to human gene symbols, whatever the organism studied; row order is not kept.

Column: ppat.1008030.s012.xlsx-Table_S2-Unnamed_1
Caption: hours post-EBV infection versus resting B-cell baseline levels (Fig 1B and 1C, S1 and **S2**)  List of proteins from enriched pathways identified by the GSEA analysis shown in S1 Table.(XLSX)  Click here for additional data file
Genes (144): AACS, ABCF2, ACACA, ACBD5, ACOT7, ACOX1, ACSM3, ADI1, ADSS2, AIFM2, AK4, ALDH18A1, ALKBH1, ASNS, ASS1, ATP13A3, ATP1A1, ATP1B3, ATP2A2, ATP2C1, C1GALT1, CAD, CERS2, CLIC2, COX16, COX17, COX18, CPOX, CTPS1, CYP51A1, DGKE, DHCR7, DHFR, ELOVL1, ENOSF1, ENTPD1, ETNK1, FADS2, FAH, FASN, FDFT1, FDPS, FOXRED1, GART, GATM, GFPT1, GLRX3, GLS, GMPS, GPHN, HACL2, HCCS, HK2, HMGCR, HMGCS1, IDI1, IMPDH1, IMPDH2, ISYNA1, ITGAV, KDM4C, KDM5C, LDHA, LDHB, LDLR, LIAS, LPCAT4, MAN2B1, MANEA, MAT2A, MCAT, MCOLN2, MMAB, MTHFD1, MTHFD1L, MTHFD2, MVK, NDUFAF1, NME1, NME2, NME4, NSDHL, NT5DC2, NT5DC3, NUDT1, NUDT12, NUDT8, OAS1, OAS2, OAS3, OASL, OAT, OGFOD1, OXA1L, P4HA1, PAICS, PANK3, PDSS2, PDXDC1, PFKFB4, PFKM, PFKP, PGAM5, PHGDH, PIR, PKLR, PLA2G4A, PLOD1, PLOD3, PPA1, PSAT1, PSPH, PYCR1, PYCR2, RETSAT, RRM1, RRM2, SCO2, SHMT2, SLC16A1, SLC1A4, SLC1A5, SLC20A1, SLC25A10, SLC25A13, SLC25A17, SLC25A22, SLC25A32, SLC29A1, SLC35B2, SLC38A1, SLC3A2, SLC7A1, SLC7A6, SLCO4A1, SPTLC1, SPTLC2, SQLE, SRR, TET2, TET3, TK1, TST, UCK2
